Gene lists read by software from the paper's tables and supplementary files (Rummagene). Names were converted to human gene symbols, whatever the organism studied; row order is not kept.

Genes (42): SERPIND1, CP, PLG, CLEC3B, FGB, CAMTA2, TTR, IL31RA, AOC3, APOA2, INHA, APOA1, AZGP1, CLU, HSPG2, AHSG, A2M, SERPINE2, SERPING1, HPX, CFB, HP, AMBP, AGT, ITIH2, ITIH1, C9, AFM, F2, IFT140, SERPINA6, FETUB, SERPINC1, APOC2, VTN, FGG, GC, APOA4, C4A, ALB, FN1, SERPINF2
Column: 12958_2019_473_MOESM1_ESM.ods-SAN_Analyses__PPI-Unnamed_10
Caption: All identified proteins are summarized (Table **1**)  Table S1. All seasonal proteome datasets, with full protein annotations. (ODS 1926 kb)

Genes (52): KRT10, CLEC3B, SERPINF1, APOC2, FGG, CLU, FETUB, LUM, APOA4, HP, F2, BPIFA2, HSPG2, SERPINC1, AOC3, CPB2, AMBP, SERPINA3, AFM, CP, HPX, ITIH1, SERPING1, INHA, C9, CFH, KRT73, AGT, SERPINA6, SERPINF2, VTN, NAV2, SERPIND1, APOA1, PLG, ITIH2, CFB, PON1, IFT140, FGB, C4A, TTR, FN1, SERPINE2, AHSG, IL31RA, ALB, AZGP1, ODAD2, APOA2, A2M, GC
Column: 12958_2019_473_MOESM1_ESM.ods-SOV_Analyses__PPI-Unnamed_9
Caption: All identified proteins are summarized (Table **1**)  Table S1. All seasonal proteome datasets, with full protein annotations. (ODS 1926 kb)

Genes (48): SERPINA3, FGB, SERPINF1, APOC2, CLEC3B, FGG, NAV2, ALB, TTR, ITIH1, SERPINF2, IL31RA, AMBP, SERPINC1, SERPING1, F2, FETUB, JCHAIN, CP, BPIFA2, IFT140, AOC3, APOA2, CFB, AFM, PLG, VTN, APOA1, CLU, HPX, INHA, AZGP1, SERPINE2, A2M, INHBA, SERPIND1, SERPINA6, HSPG2, HP, FN1, C4A, KRT10, APOA4, F12, ITIH2, GC, AHSG, AGT
Column: 12958_2019_473_MOESM1_ESM.ods-SUM_Analyses__PPI-Unnamed_10
Caption: All identified proteins are summarized (Table **1**)  Table S1. All seasonal proteome datasets, with full protein annotations. (ODS 1926 kb)

Genes (53): AHSG, SERPINF1, HP, CFH, AZGP1, INHBA, HPX, CP, APOA2, A2M, HSPG2, VTN, CFB, FGG, SERPINC1, ITIH2, CPB2, SERPINE2, APOC2, HBB, TTR, C4A, AGT, BPIFA2, SERPINA6, AMBP, SERPINF2, PON1, SERPING1, C4BPA, GC, CLEC3B, INHA, FN1, FGB, AFM, APOA1, APOA4, LUM, PLG, IL31RA, SERPIND1, IFT140, F2, CAMTA2, AOC3, NAV2, CLU, ALB, FETUB, ITIH1, KRT10, C9
Column: 12958_2019_473_MOESM1_ESM.ods-FOV_Analyses__PPI-Unnamed_11
Caption: All identified proteins are summarized (Table **1**)  Table S1. All seasonal proteome datasets, with full protein annotations. (ODS 1926 kb)

Genes (40): HSPG2, APOC2, CLU, AOC3, IL31RA, ALB, TTR, VTN, CFB, APOA1, AZGP1, PLG, HP, SERPINE2, IFT140, FGB, AFM, ITIH1, INHA, CP, APOA4, AMBP, A2M, FN1, SERPINA6, FGG, CLEC3B, HPX, AHSG, FETUB, GC, C4A, APOA2, ITIH2, SERPINC1, F2, SERPINF2, SERPING1, SERPIND1, AGT
Column: 12958_2019_473_MOESM1_ESM.ods-Shared_Protein_Analyses__PPI-Unnamed_10
Caption: All identified proteins are summarized (Table **1**)  Table S1. All seasonal proteome datasets, with full protein annotations. (ODS 1926 kb)

Paper: PMC6404268
